Paper: PMC7432828
Gene lists read by software from the paper's tables and supplementary files (Rummagene). Names were converted to human gene symbols, whatever the organism studied; row order is not kept.

Column: ijms-21-05381.nxml--Gene_Symbol
Caption: functional annotations. It was possible to identify 29 genes that could interact with miR-423-3p (**Table 3**)  Pathway analysis was performed using miRDB database and revealed 29 potential target genes for miR-423-3pPABPC1PABPC3RAP2CFRYCBX7CREMRAB14FGFR2BCORL1RAC1ESRRAITGA11LGALSLGYPCPROZHS6ST2ZNF135DLL1ZBTB46CRKACOX3TRDNDKK3KLHL29SLC11A2ZNF16PLCH1CALML3GIPC3
Genes (29): ACOX3 BCORL1 CALML3 CBX7 CREM CRK DKK3 DLL1 ESRRA FGFR2 FRY GIPC3 GYPC HS6ST2 ITGA11 KLHL29 LGALSL PABPC1 PABPC3 PLCH1 PROZ RAB14 RAC1 RAP2C SLC11A2 TRDN ZBTB46 ZNF135 ZNF16
